Paper: PMC10214903
Gene lists read by software from the paper's tables and supplementary files (Rummagene). Names were converted to human gene symbols, whatever the organism studied; row order is not kept.

Column: 11671_2023_Article_3781.pdf-1-Formulations
Genes (6): ATP5PF, F2, F3, F5, F7, F8
